Paper: PMC3781103 (part 2 of 3)
Gene lists read by software from the paper's tables and supplementary files (Rummagene). Names were converted to human gene symbols, whatever the organism studied; row order is not kept.

Column: pone.0074993.s004.xlsx-468_pc_vs_HER-2_DOWN-Unnamed_1; pone.0074993.s010.xlsx-d_468-_RNA-seq_DOWN-Unnamed_2; pone.0074993.s009.xlsx-468-GEO_DOWN-Table_S7
Genes (379): ANXA1, SLITRK6, MYO7B, FCER1A, ADCY7, BIN2, OR7D4, PRSS23, LDHB, CYP2S1, FCN1, EREG, CYB5A, STMN4, RASGEF1A, FXN, FOSL1, TNFRSF10B, BMP5, ERBIN, CYRIB, ZFAND1, LHX5, KCNQ1, PYGL, PLEK2, NALCN, CDA, ADAMTS4, HDAC9, HPDL, WNT5A, NMNAT2, SLC43A3, PALM, CCN2, PDK2, EPHX4, VSNL1, STAT4, SQSTM1, CHRAC1, GAS6, DGKD, STXBP1, NDRG1, CD22, LAMC2, ALDH3B1, FHL1, GASK1B, OR2A14, IHH, CLMP, TK1, MOB3B, ITGB2, PLEKHA5, TNFSF18, GFPT2, ALDH1A3, SOD2, ERBB2, DSCC1, RASGEF1C, ICAM1, DUSP6, HBEGF, L1CAM, TFCP2L1, PLA2G7, PLAUR, DDIT4, VAV2, SOCS2, CA9, SRPX2, PAQR8, FRMD3, NR2F1, RHBDF2, SPEM1, BMP6, JAG2, CPNE7, AXL, GNAZ, KRT75, LOX, PLAU, EIF3H, PMAIP1, PAPPA, FBP1, UGCG, FGL1, RAB34, CYP1A1, NFE2L3, SGK1, AKR1B1, GNAI1, CALB2, BMAL2, AMIGO2, PEG10, ERRFI1, TMEM45B, CAVIN1, DPYSL5, XDH, THBS1, MED30, AZIN1, S100P, CR2, NRK, PPM1H, SGCB, BRINP2, CCL20, UPP1, TNF, LAMA4, TGFBI, EBAG9, FSCN1, SLFN5, CHAC1, SMOC1, RGS16, ALPG, TNFAIP3, WNT9A, C6orf15, RPS4X, ITGB4, HMGA2, COMMD5, ANGPTL2, MAOA, KLK7, SAMD4A, SNTB1, TMEM45A, ASIC3, PMP22, PTPRH, UTP23, FADS3, IER3, FGF2, LTB, FADS2, SLC39A4, GOLT1A, HSPA4L, SAA4, PTPRG, LGALS1, KCTD12, FAR2, RASSF2, NUAK2, TOX, TNFRSF11B, POPDC1, NPAS2, TIMP2, PDE4B, ABCC4, NEU2, SLC1A4, CAV1, KDR, SPRY2, COL4A2, STK10, GLIS3, C1QTNF1, COTL1, ADCYAP1, TIMP3, CLCF1, LIPG, LST1, AHNAK2, ACSL4, PSAT1, IRAK3, FUT1, INA, TMEM255B, TNNT1, IL1R2, IRS2, MYO1E, RASSF8, F3, RGS2, SUN3, EML5, MMP7, CLSTN2, BNIP3, SLC34A2, MEIOB, MAP1B, MALT1, PLEC, FMNL1, LHFPL6, ANK1, PDE1C, OLR1, ADM, SAV1, EDN1, NETO2, ATAD2, TENM1, AGPAT5, BIRC5, SIRPB1, TNFRSF21, TBC1D31, SLC43A1, ST6GALNAC2, NUAK1, MMP24, IL7R, ETS1, QPCT, KRT16, MT4, PHLDA1, TNNT2, ENO2, KLK10, VNN1, GPRC5A, SLCO4A1, ITGA6, DUSP5, BOP1, SBSPON, GCNT1, HRK, INHBA, P3H2, NTMT1, GPNMB, SYT14, PRRX2, LGR6, NFAM1, KLHL13, PTGER4, RHOF, GNA15, OR13J1, TP63, HSPG2, EXT1, SLC2A12, P2RX5, ANKRD1, SOSTDC1, NEURL1, CTSB, ROS1, CTNNAL1, SFXN3, TOP1MT, TCF7, RAD21, STC2, KLK6, VAV1, AFAP1L1, CAV2, CYYR1, SLC35G2, ETV1, RAB3B, GDA, MACROH2A2, ALOX12, CMTM7, ALPK2, CEMP1, CCDC3, ITGA9, PANX2, SGPP2, LYPD5, IL13RA2, DKK1, SLC6A6, LYPD1, EPS8, CNNM1, BMP2, NOG, COL4A3, PFKP, VIM, GDF15, MARVELD1, MET, ATP6V0D2, IFNGR2, LY6K, PARM1, EEF1D, SLC39A14, KRT34, IL6, SUSD3, STC1, EXOSC2, LAMB3, FSD1, ZMAT4, FOXQ1, CPVL, FEV, FAR1, PWWP3B, SMOX, COL15A1, ZNRF4, ADRA1B, NEDD4L, EIF3E, OR56B1, GNG11, RNF212, GLIPR1, ITGBL1, PIM1, SLC29A1, CXXC4, TNC, DSE, COL12A1, KMO, CEBPE, XK, NEFH, HACL2, CXCL8, CUEDC1, CNKSR2, IGFL4, NUDCD1, TLX3, HACD1, GAL, FGF8, PTK2B, DPYSL2, PTGIS, COL5A2, PTGDR2, CGAS, GMPR, TMEM47, TNFRSF10D, KCNQ5, SLC16A1, LIF, OPRK1, SULT1E1, DDIT3, SPOUT1, ASB6, DUSP1, LYN

Column: pone.0074993.s004.xlsx-231-468_Overlap-UP-Table_S2
Genes (16): CTSH, CASP2, FNBP1L, SELENBP1, ANOS1, CCDC69, MYORG, TMEM87B, COBLL1, SLC66A3, SCARA3, CDH1, PTGS1, PLEKHS1, LRIG1, TRIB2

Column: pone.0074993.s004.xlsx-231-468_Overlap-DOWN-Table_S2
Genes (27): GNA15, NOG, GDF15, NRK, DUSP1, ERRFI1, EDN1, TMEM45B, TNFRSF11B, AGPAT5, DPYSL2, CA9, ALDH1A3, AHNAK2, EIF3E, RGS2, CTSB, GPRC5A, IRAK3, PRSS23, TNFRSF10D, XK, EXOSC2, PARM1, UTP23, LOX, PAPPA

Column: pone.0074993.s010.xlsx-a_231-_RNA-seq_UP-Table_S8; pone.0074993.s010.xlsx-c_468-_RNA-seq_UP-Table_S8
Caption: showed the same deregulation pattern in TNBC as compared to HER2+ samples (Figure 6A, **Table S8a, b**)  Overlap between deregulated genes in TNBC vs. HER2+ in isogenic clones in MDA-MB-231 and MDA-MB-468 cell lines and Patient RNA-seq data. (XLSX)  Click here for additional data file
Genes (1992): SECTM1, TMEM51, RNF26, NOAZFP, NFKB1, SNX9, EXTL2, TNIP1, GPM6B, THOC1, PLEKHS1, CALD1, DENND5A, HAGH, TSPAN33, NFE2L2, MBP, LMBR1, SAV1, NFE2L1, VPS28, KRT16, SAMTOR, CD14, SULF2, FIBP, CYB5R3, TADA2A, COMMD5, VPS72, CARD19, TM9SF4, UBXN7, COL6A3, CHID1, BCAT2, PRKAR2A, NUDT9, MGAT4B, MICAL1, CAVIN1, NYNRIN, PSMD14, MAP2K7, CLIC4, WDHD1, GALNT18, UBP1, LMCD1, ZNF526, HEXIM1, CEBPZ, MRPL52, PDGFC, GALK1, DDIT4, PRRX1, SEC22C, KATNAL1, SDF2L1, RPL7, MDFI, PMM1, ABI1, SLC39A7, PI4KB, SPG21, HSP90B1, AK2, PLGRKT, SNX6, TUBB2B, CIAO2B, RTL8A, LRRC57, MAT2A, EMP1, PEX12, ZNF274, GBP1, UNC5B, NPLOC4, GBE1, CUTA, TPM1, MTR, VPS4B, PAQR3, LSM12, TMEM101, ATP1A1, C8orf82, PPP1R18, TCEA3, JPT1, B4GALT1, CDC123, AHNAK2, GPS2, PSMC1, BARX2, ATP10A, TMEM123, GPATCH1, DAPK3, FZD8, GGNBP2, WBP1, PGAP1, FXR2, ZNF696, SEC23A, PLD3, HNRNPU, MTCH1, KLF6, CSNK1A1, UBA2, RMI2, KIF2C, INSIG2, SLC20A2, SNRPC, C11orf52, PLIN2, RPL18A, ZNF532, GIPC1, BTG3, OASL, SOX4, IMPDH1, ZNF444, H4C2, EML2, SEH1L, PHF20, ULK4, MDK, TRIM59, ELP5, CAPG, EIF2AK2, SGCB, SRSF9, HNRNPCL1, MEAF6, FXYD5, SLAIN2, HSPB1, ZNF787, SNX7, TOR1AIP1, SUMO2, TFAP4, MEA1, ARL6IP6, MZT2B, RGCC, LACTB2, NAPEPLD, FERMT2, AP3D1, GLB1, CPSF7, PPP6R1, BMPR2, SLC66A2, CHRAC1, POLD2, KCTD10, GLIPR1, ADSL, LARP6, ARFGAP3, FBXL6, CENPN, SMARCC1, UBE2R2, PPHLN1, VPS29, LDB1, EMC4, OGA, ITPKB, NSA2, ATP2B4, TUBD1, CKAP4, LGALS1, SYNE3, SAE1, FUZ, POFUT4, PIP4K2A, MGAT2, EDARADD, ZNF219, NCAPD2, SRP19, TOR1B, DDAH1, PTGR2, CRISPLD1, EVL, PPP2R5C, COLEC12, TXNDC5, HILPDA, DCBLD1, HM13, SDC2, ZFTRAF1, COL9A2, THEMIS2, COL11A1, TRIP12, SHC1, TGFBR1, IFT27, GNL1, VPS4A, NCF2, TM7SF3, ACTN1, CNPY3, LPP, SLC41A1, TIMP3, UQCC4, RDH11, EMP3, SH3YL1, CBLB, COL12A1, MTX2, HNRNPL, FBXO42, SHISA4, TNC, TASOR2, PRRC1, C1orf198, CPSF6, UTP23, CCL13, VPS41, MB21D2, SART3, CCNE1, CCNG2, CAPN7, IFNAR2, ARNT, SMPD4, KDM3A, GBP2, CXCL16, RCN2, SEC61A2, VTCN1, MYO1E, SCP2, BCCIP, ELOC, PDGFB, S100A1, DYRK3, SCD5, ARHGAP5, UHRF2, TRIM29, ADAM10, MYORG, SLC35B3, FBXW4, AMD1, RSF1, KCTD11, UBASH3B, PPP4C, NDUFS1, ITGB1, PNPLA8, VCAM1, TIMM50, TNFSF13, SLC25A28, PAPSS1, CFDP1, UGDH, PQBP1, PARP14, ZNF507, PDHA1, BCAS2, LMAN2, URI1, LSM14A, UPK3BL1, TEF, KRT23, PSMD4, CDH3, ACBD5, CTNND1, TFE3, SEC11C, RHOBTB1, HSPG2, STK25, PTPN18, COQ2, RRAS, TMUB2, DRAM1, UGGT1, IL17RA, SNX12, NOMO3, LRRC8B, COL4A2, GLTP, CRABP1, C7orf25, CREBZF, TNFSF15, KLHL18, SSNA1, LETMD1, ACBD3, ARHGEF19, CRIM1, IFRD1, RASSF2, OVCA2, PARVA, MAGEF1, FUBP3, NCOA3, PRKCD, SVBP, CASP8AP2, ATF1, MRPL14, FKBP10, H1-10, MTMR14, RPS6KA3, PALLD, PKP4, RRAGD, TEX261, POGLUT3, TNFAIP6, VKORC1, ATP6AP2, NAT14, ASS1, BNIP3, RANBP1, EDEM1, NAPA, OGDH, FRG1, MAGT1, EDF1, NRAS, CDCA4, TM4SF1, KCNK5, LGALS8, ZNF548, ERG28, RHOA, PPP1R12C, MVP, PPM1G, PLOD3, FCGR3B, ZNF655, GRB2, COA3, C1orf174, MAF1, PPP1CC, CSRP2, SNRPE, USB1, PRPSAP2, SH3PXD2B, NDC80, YKT6, CERS5, PRMT2, FAM91A1, CALU, ABCF1, CACYBP, DENR, TGFBI, EHHADH, B4GALT2, IRF3, CMTM7, GTPBP6, MIPEP, NBPF11, TPRA1, SAR1A, STAT2, FNBP1L, KIFBP, PRMT3, CLCC1, RELL1, PCNP, EMILIN2, LAMB3, RETREG2, CEP63, ARIH1, RASA3, CHMP4B, PTPA, CES2, CDC40, MEX3C, NUP54, MSI2, PIGT, TMEM43, ZDHHC7, PTPN12, TREX2, KCTD2, MRAS, MTAP, CUEDC2, BCL2L13, TRIM22, FOXN3, UFD1, MYL12A, GATAD1, KTN1, ZBTB20, ATL3, UTP3, HMGN4, TRA2B, PLEKHG4B, FBLIM1, PEA15, H4C5, KMT2A, AP1AR, RAB24, STPG1, KANK1, KIFC2, ID4, IFIT2, CTSA, PLAAT4, BUB3, TPRG1L, EIF4EBP1, LMOD1, EXOSC3, BNIP3L, ADPGK, KATNA1, TP53I13, TMED2, PLOD2, PTS, PUF60, PRKAR2B, HERC6, ZNRD2, FKBP8, VSNL1, THAP7, IFI35, HMGN1, KRT17, TEAD2, PCBD1, JCAD, CCDC124, SNRNP70, AKT1S1, DNAJC1, GNPAT, TBX3, MRPS28, EMC6, DCUN1D3, CDIPT, TAB3, SF3B4, GLS, TEAD1, CD9, ARHGAP21, EFR3A, TULP3, FKBP9, JOSD1, GNA13, ZNHIT3, EGLN1, SCAF1, SDE2, SND1, VDAC3, LAMA4, THOC6, BBX, SDC4, WNK1, SLC35A2, NSL1, SAFB2, NOMO1, RECK, LRRCC1, RNF138, DESI2, SLC24A3, ARHGEF1, AAK1, PPP6R2, ZBED8, TXN2, TSLIG3A, ADAP2, MUS81, PCSK7, CP, ZNF358, MYLK, THRAP3, STAT6, SUN2, SOX10, PCBP2, TPM3, ANTXR2, LZTS2, COA7, FCF1, GTF2F1, TSPAN14, DACT1, EXOSC1, VEGFA, SORT1, MT2A, BTBD3, NDUFB8, FZD1, SOS1, PPFIBP1, BABAM2, EIF3B, TMBIM1, GLIPR2, KAT8, NMI, OS9, NAA30, ANKRD13C, ZNF513, GTF3C6, LIMK2, DOLK, PFN2, C19orf12, UBE2V2, SEC11A, SYDE1, IMPACT, IFI27L1, OTUD5, C11orf68, IL1B, CEP170, ATL1, SEC23B, INHBA, NSD3, SNURF, BMP8B, KXD1, SFXN3, DYNLT1, JOSD2, BLVRA, CBX4, AEBP1, CBX7, CDIP1, ZFYVE21, PKN2, PITPNB, CMTM8, ANTKMT, PATL1, SIRAL1, BCKDHB, KLHL36, VIM, NDRG1, HNRNPH3, MRPL32, HCFC1R1, KRCC1, PPM1M, PLEKHF1, MINDY2, ZBTB22, PTPRF, SH3BP5, DEPP1, IFIT1, ZNF785, PPM1B, CDC42EP4, CDC37L1, FAM234A, EXT1, MBTPS1, CD59, ZNF664, TMEM47, XPO1, NF2, GJA5, EWSR1, RITA1, ATIC, FEN1, ABCF3, BAMBI, IFT22, MRPS25, IFITM3, NRP2, TAOK2, GAR1, ETS1, PPP1R14B, ACAP2, NT5C2, NGRN, DENND2D, KLK5, LSP1, CNDP2, FLNA, EBP, TTC27, RCN3, MARVELD1, LAMC2, MPV17, ETV3, PLAAT3, REPS1, ZNF672, LBH, MORC2, ARMCX1, HMGB2, MRPL24, PDCD4, TMED9, ARCN1, GANAB, TPM4, MPI, ISCU, DPY30, AQP1, TMEM38A, ARL16, GTSE1, NABP2, TIMMDC1, DYRK1A, GNAQ, OSBPL1A, JAG2, RAB23, APMAP, FAM168B, ACTA2, LIMS1, PYGB, AMIGO2, NPR3, RHOC, SMS, FCHSD2, PDCD7, ZMYM4, MEF2A, NRBP2, MEMO1, DNPH1, SSR1, WAC, MCMBP, FMO2, LDAF1, LAPTM5, HAPLN3, MTF1, POLD1, RP2, STIM1, MED20, ALDH1B1, NRP1, PTP4A3, DCTN2, CALM3, RAB21, ST8SIA6, NAXE, TBC1D2B, TNRC6B, CAP2, ANXA4, SLC17A5, NMB, ACTR3C, HUWE1, MGAT5, LAMTOR3, PRKAR1A, USP1, DBR1, ARID2, RORA, EIF3D, SDHAF3, NBEAL1, KDM5C, AIFM1, SIAH2, SLC35A4, CD99, HIGD2A, SMU1, ITGA6, DNAJB4, AKT2, SUMO1, MCM7, HNRNPA0, SLC7A7, PLEKHO1, ROCK2, GMPS, TSPAN3, EIF2AK1, ZNF839, SIRT1, CDV3, MAN1A2, SNTB1, KDELR3, PLEKHB2, CDC20, IFI6, MOAP1, SEC24C, RSL1D1, DCAKD, CARHSP1, CYTH2, PMP22, DUSP14, NDUFC2, CRK, IFT25, CCDC117, RIOK3, SWAP70, ASCC3, BAX, MAP3K2, DNLZ, GFOD2, CD151, SACK1H, APIP, KIAA2013, SLU7, ABTB2, RNF114, SLC25A25, CAMSAP2, RABGAP1, H3-5, ZNF524, CNN2, SEPHS1, POLE3, CCNG1, CLEC11A, ARID4B, DAB2IP, CDKN2B, KDM4C, CCDC102A, CDC42EP5, SEC13, IRX1, MRPL53, MRPL22, NSMCE3, TFDP1, PAQR7, MTSS2, UBALD1, MAF, TBCD, EEF1AKMT2, PDIA4, DMAC2, NOP53, SVIL, ERLEC1, PXMP2, RIC1, NUPR1, RBSN, MPZL2, RPS20, SCRIB, KCNE3, GLYR1, CCL2, NAGK, FEZ2, AFDN, MRPS24, ECD, NSFL1C, DDX39B, HTATIP2, SGCE, MYADM, TSLIG1, TRAM2, SCO2, MIMS1, NCOA5, VEZT, FCGR3A, TMEM14A, UCK2, CRYZ, GIGYF2, PJA1, ZMAT3, AP1S3, HNRNPA1, AK1, NUP153, CLDND1, LY75, ZNF875, ASCC1, HPS3, RARRES2, HENMT1, RRAGA, DSG2, TM2D3, ARHGEF9, ARL4C, GON7, EZR, PLEKHA4, CDK2, RGS19, STAT1, ZNF512, UACA, VIPAS39, TFCP2L1, MZT2A, NECAP2, FYTTD1, NUDC, FAM32A, LAP3, TLR2, CFL2, SMARCD1, KLK6, TTLL5, CDKN2A, NT5C3A, CD93, HNRNPA3, INPP5E, PURA, THYN1, FBLN2, ARHGEF5, ARL3, MAPKAP1, MR1, KIF3A, NAT9, THBS2, TSPYL2, RNF166, FOSL2, CENPW, MLEC, DDX50, KIF5B, NIPA1, MGST3, RAB27A, DEF8, SNX2, PDCD5, NFKBIL1, TRAF2, ACIN1, THAP5, CDK2AP1, SMPD1, PIP5K1A, FN3KRP, DHRS1, HPS5, ELF5, MXI1, DKC1, S100A10, NES, CD86, IPO5, NKIRAS1, MAPK1, ZBTB10, NOMO2, TFPT, DBNL, SUPT5H, SMARCC2, C1QTNF1, KEAP1, MYL6B, HSPA1A, BMF, CDKAL1, TTC3, CD2BP2, RPP25L, DPM3, GRINA, CTHRC1, TMCC1, DUSP23, PSMC2, MOB3B, CCDC85B, LAGE3, EEF1A1, LMBRD1, MYO6, AQP5, DNAJC11, EIF6, TGFB1, SLC2A1, VKORC1L1, PPID, NCBP2, SETD3, RALBP1, ADPRS, CD68, C6orf47, SPSB1, ZCCHC17, EDN2, PACSIN3, ERF, NUMB, CISD2, ANKIB1, ATF3, MCAM, MX2, PSMC4, ARFIP2, TXNL4A, RUFY1, GTF2A1, ANKH, RCOR3, PKN1, SCRN1, IMPA2, PLSCR1, MFAP2, GTF3C3, SNUPN, HSD17B14, MAP7D1, GOPC, TRIB2, INO80E, NFX1, RHOG, SAP30BP, BEX3, AGPS, MED30, BRK1, PFDN6, RAB29, PFKM, ZNF584, CHLSN, CLN6, CRELD2, GPKOW, CITED4, MKRN2, XYLT1, TUBA1B, PES1, CTSL, SORBS2, STXBP3, UBE2D3, ARLN, FAM180A, ZC3H14, SCNM1, NRARP, MRPS14, ZDHHC18, RAB6C, UBE2E2, PLS3, HSD17B6, INO80B, NUDT5, UBE2K, DDX55, PNKP, CYB5R1, CDC45, SGMS2, POFUT1, NME4, STMN1, VGLL4, IFI44, DNAJB11, ZSCAN18, ZBTB18, DR1, VTI1B, CDKN2C, PSMD2, KRT80, PDXDC1, OXA1L, CFAP97, PARP1, THY1, RAB34, CAPZA2, CD74, TWSG1, SDF4, PRTFDC1, DTX3L, ARMC10, NCK1, BCL7B, VAMP2, GNAI3, ZBTB9, CBR3, TSPAN15, MXRA7, CYTH3, PLCG1, CTNNBL1, MIGA1, EFHD2, C1GALT1, C1QC, IFI30, EEF1B2, SINHCAF, TIMM17B, NUDCD2, C3AR1, SQLE, ST6GALNAC6, STAT5B, FLNB, SMAD7, ZNF768, MSRB3, C1QB, KDSR, CDK19, TOPORS, NT5C3B, GAPDH, SAMM50, EML4, TRIM67, AARD, NET1, SMARCE1, C1S, IFNAR1, DAPP1, USP18, SRSF11, TTC39B, ANKRD17, ECI2, TMEM186, COG4, SEC31A, ALDH1A3, LLPH, UBE2G2, EMC10, RCCD1, SF3B1, FKBP7, PBX1, TMEM219, TIGAR, PNMA8A, TMEM139, DBI, DGCR8, C1orf216, NEK4, TOR4A, NUCB2, STX4, TRIM5, LNPK, ADA2, USF2, ZNF638, PCSK1N, LSR, RETREG3, IFIH1, NDUFA12, UAP1, RAD23B, ATG101, CDKN1A, POLDIP3, TFIP11, SBF2, NAB2, F13A1, CPVL, EEF1AKMT1, UCHL5, MELTF, SNRNP48, SORBS1, SDHAF4, BLOC1S5, RSRP1, QNG1, UQCC2, BRD2, SHFL, DHODH, CSGALNACT2, RNF115, FMR1, HUS1, AIG1, EFNA4, TSPO, SNN, PPP1CB, WDFY1, IGFBP2, ZC3HC1, DFFA, COPZ2, DDA1, ASB13, RPLP0, ACTR3, MRGBP, PHF20L1, GPNMB, DYNLRB1, VANGL2, VAT1, LRRC14, MOCS2, LMNA, DSC2, CCDC137, GOLM1, SMARCA1, ACD, CHN1, UBE2H, DMWD, CLEC7A, DGCR6L, PHLDA1, NUP155, TRAPPC1, TJP1, CTIF, CTSB, TMEM106C, DNASE2, VPS26C, GCLM, CDC42, CBX6, PLOD1, UBE2S, STRN4, TTC22, PCYOX1, TEX30, TUBA1A, SPATS2L, CRABP2, GPX8, MED22, MMP14, SMARCA2, FKBP2, DDAH2, LATS2, RHEB, ADH5, SLC29A1, TMEM109, CEP70, ARL8B, NFKBIE, ZNF579, C1RL, TUBB6, PLP2, WWTR1, ZBTB2, FADS1, ARL8A, SURF2, COL1A2, SNRNP35, CD2AP, VAMP8, SUMF2, PNO1, DAGLB, CINP, CD164, NCK2, STX10, RPL23A, CYBA, CYRIB, ZNF428, IGFBP3, OAS1, BUD23, TMEM38B, TUSC1, PFKP, SYNPO, ADIPOR1, FBXO10, TBCB, ZC3H18, SLC25A12, NUP62, MRPL12, RNF34, BOLA1, MEX3B, NUCB1, RAB5C, RIPK1, TOMM70, DLAT, H1-0, CCDC167, CD53, GALNT2, GTPBP2, TXNL4B, E2F3, GSDMC, MRPL16, TOMM5, CAAP1, NUCKS1, SPECC1L, PTK7, CDC50A, DNAL4, CBY1, ARF6, SMO, PDLIM5, SUGP1, PIGK, RSU1, GOLIM4, BATF, CPSF2, CAVIN3, SAYSD1, OLA1, SEC63, NRBP1, GATAD2A, OSBP, VGLL1, HNRNPLL, APP, NDRG2, GNB4, SBF1, DDIT3, CLIC1, SPC25, CEP104, MAPRE2, PRKX, VDR, BPNT1, AKR7A2, HDLBP, SRSF7, MED6, MDFIC, LRRFIP2, EIF2S1, TPGS2, DAZAP1, IFI16, CHI3L2, SART1, ETV6, ZNF830, FCGRT, IRF2BPL, TUBB2A, IWS1, ATP8B2, SNW1, COXFA4L3, LIPA, TINF2, ATF5, DHX36, RPP38, CXXC4, GNE, KMT2C, SYNM, CDH1, FNDC3B, ZNF480, C2orf69, IFNGR1, GAS6, RBX1, PMEPA1, AHNAK, HSP90AB1, TFAM, FNDC4, TM2D2, NT5C, RILPL1, SSX2IP, APOL6, DNAAF2, NFYC, EEF1G, ENAH, ACKR3, SOSTDC1, MAGOHB, GTF2E2, RNF19B, RUNDC1, DZANK1, RAB6B, FAM241B, UBE2J2, SYNJ2, AP2B1, GORASP2, PCIF1, RAD21, RBBP5, PER3, EFEMP1, PPIG, CUL4B, EIF4A3, SIRT2, PHETA2, HNRNPA2B1, ATP10D, HLCS, NIT2, TUBG2, LY6K, HEPH, MSR1, GSTK1, LIN37, C5orf24, PSMA6, CREB1, USP16, EDIL3, HNRNPM, COG6, PRXL2A, CARD6, YIF1A, ZNF37A, FUBP1, HSPH1, SKOR2, COLGALT1, TBC1D23, EPDR1, TPM2, CDCA7, QSOX1, CLIP1, BNIPL, ISY1, SPEN, PCYT1A, CCR1, HMGB3, MCAT, DMAC1, ATP6V0A1, CST3, ACYP1, SLC33A1, NT5E, OVOL2, GPD2, PRXL2C, MX1, CNPPD1, ANP32E, ACP1, SLC15A4, PTMS, SDC1, IGFBP7, CGAS, IRF6, ELN, PPM1F, RNF7, OBSL1, BACC1, SIX5, TIGD5, MFAP5, BUD13, MRPL39, CLPTM1L, PDCD2, ME2, PAM16, MAD2L2, YES1, COPZ1, STC2, TRIM8, HDAC1, CDK5RAP3, HAUS1, CHSY1, FAHD1, USP5, SPI1, C1QA, RGP1, PGAM1, BFAR, PLAUR, DOHH, STX2, DEK, BRD7, HS6ST1, PHPT1, PTBP3, CCL8, HEATR5A, KANK2, SNX27, MRPL51, EXOSC5, SSB, PSMC6, RCC1, CCDC12, BKGD, DTD2, HNRNPC, VPS45, IL1RN, MAOB, GLRX5, GOLGA7, KDM5A, MLLT11, FN1, EFHD1, LPCAT2, NRF1, KPNB1, PMAIP1, TMEM9B, SERPINB5, BUB1, TIMP2, MKNK2, SNRPD3, LRCH3, STIP1, EXTL1, TLE3, FURIN, MBOAT7, LY6E, ARPC5, TCN2, MED10, NTAN1, NFKBIB, CASP6, EIF4G1, NCS1, GNS, DYNC2I1, METRNL, APEX1, ZNF33A, GALNT11, PRPS1, MAP3K13, RALB, TWF2, TBC1D17, ROMO1, MID1IP1, PSAP, HSPBP1, NISCH, PLAU, PSMA4, TRAPPC4, PHLDB1, IFIT3, ANKLE2, APLN, DDX24, RND3, ATG3, SPP1, PAPOLA, CTTNBP2NL, PRDX5, CEBPB, CD109, TARDBP, GREM1, MET, LTAP1, GTPBP10, GGA2, EIF5A, ABHD8, CLUL1, CMPK1, KLHL9, GRK5, PJA2, IFI27, DDX23, PMPCB, UBE2E3, CFAP20, SP3, ACLY, PDLIM3, MED29, CCDC107, BABAM1, STAC2, KLHDC3, CLEC5A, MORN2, DBT, COX20, GNB1, KDM2A, PSMD13, ACSL3, GSTM3, TSNAX, LRRFIP1, BPGM, ANXA1, GNAI1, LUC7L2, TRPS1, HPRT1, THBS1, RANGRF, TOX4, TNFRSF1A, HNRNPUL2, NDUFB3, ZPR1, HSPE1, EXOSC4, MZT1, GADD45A, NRSN2, ILRUN, ACTR10, METTL14, GNL2, SPAST, PM20D2, B3GNT2, NUDT14, FAT1, ACOT13, AIFM2, ERCC5, ZBTB43, ABHD4, EMD, NNT, GTF2H5, NDUFS6, NCSTN, AS3MT, NEK7, SRC, LIG4, ZC3H15, TMEM258, HP1BP3, MANEA, MOB4, ARHGEF3, STOM, CNBP, CNN3, LRWD1, TMEM242, BCL2L12, MEX3D, SH3KBP1, C6orf89, PSMB9, REEP4, IFT52, LIX1L, KRT10, PARN, DDB1, HSP90AA1, SHARPIN, HNRNPK, CLMP, FAM162A, PDLIM7, SLC15A3, TBL1X, BTN2A1, FKBP14, SLFN12, RAP1A, SPATS2, COL8A1, MICU1, ZNF574, COXFA4L2, TMED1, HSPA13, RAB8A, RPL39L, CHST3, USE1, CAV1, HIPK3, P4HA2, ELOF1, SMARCD3, CENPT, EHBP1L1, AKIRIN1, EFNA1, ERAP1, MIX23, ZNF544, PAGR1, PMVK, PPP1R14A, CCDC174, TECR, CXADR, ZFYVE1, SYT11, OCIAD2, PLEKHG1, LANCL1, YTHDC1, ISG20L2, DSE, WDR45B, MBIP, ITGAV, POLH, PRSS23, UBFD1, DPM2, RABGGTA, PGPEP1, HRCT1, TMEM248, CHST12, STK17B, RAB5A, CTU1, QRICH1, PRRG4, HMGN3, HTRA1, SEC61A1, NDUFB6, SS18, IER3, VRK2, ELK1, TCEAL4, CORO1C, TAPBPL, CADM1, WIPF1, PROS1, JDP2, MAX, TMEM45A, COA6, BICRAL, FLOT1, EIF4E, RAB13, SUGT1, RPS21, MED15, PPP1R13L, LEMD2, OPA1, PRKACA, GPATCH11, PLRG1, PIH1D1, CHTOP, ZNF410, FAM177A1, KMT5B, TMEM18, APOL2, TMEM50B, PEBP1, AHSA1, NBL1, PVR, NME7, CCDC50, PYCR3, MIIP, TAOK3, TK2, DHX38, B3GALT6, GPRIN2, TAB2, NKIRAS2, MYDGF, STX7, DTX3, HERC3, P4HA1, BSCL2, ADM, ESYT2, RPF2, CFLAR, HRAS, GRHPR, RPS6, TMEM168, IL34, BOLA3, BOD1, ZHX2, ENTR1, IL10RB, PRDX3, TPD52L2, ZNF337, AAMP, HBS1L, SERPING1, CCDC82, ANTXR1, SLC25A51, COL8A2, ACTR3B, GABPB2, CXorf38, PLEC, TCEAL9, MRPS18B, SP100, CNTROB, ANGPTL2, CDK9, RAB33B, CDC37, WDR20, APOL3, UBE2E1, CHI3L1, QPCTL, FSTL3, FAM50A, TAB1, MPLKIP, RASSF4, UTP4, PLEKHA3, MCUB, ZMAT2, GPATCH3, TFRC, SARS2, IGFBP5, ITGBL1, CYBC1, TRAPPC3, ZNG1A, DNAJB2, CAMLG, TIMP1, MYOF, ANKRD28, MCRIP1, DNAJA3, LYRM7, MICALL1, CYBRD1, CD63, PACSIN2, DPYSL3, CAP1, PRELID1, ARL6IP4, RASSF1, MPC2, IFI27L2, NOSIP, EHBP1, FAM76A, NAMPT, TOMM6, NABP1, KLF15, KMT5A, TIMM22, TRIR, PRPS2, RPL35A, TPGS1, CCL5, APOL1, NANS, CTSC, RAP2B, GTPBP8, RUSC2, BAG2, ZMYND11, MYL9, RSAD2, DCTN3, ZZZ3, TBL1XR1, CERCAM, MPHOSPH10, TRIM21, CIART, ISCA2, GNPTG, UBA52, LTBP1, PBDC1, ARHGEF37, EEF2, FRRS1, TPR, CIRSR, CRTC2, H2AC6, KCTD15, FZD7, FBXO11, RAB3IL1, CEMIP2, H3-3B, CDKN1B, ALKBH2, P3H4, PSMG1, LOXL2, DHX16, ARGLU1, IRAK1, GUSB, URM1, NECTIN1, ANP32A, IFI44L, SMARCB1, FAM114A1, BRI3, MFGE8, ATP5MG, ISG15, PRKCI, NRBF2, YME1L1, BTN3A1, LRRC42, TAGLN2, PIK3R3, MSH2, SERF1B, HEXB, RTL8C, PLTP

Column: pone.0074993.s010.xlsx-a_231-_RNA-seq_UP-Unnamed_4
Genes (34): DR1, IFI35, LAPTM5, FNBP1L, PDGFB, INHBA, EFHD1, SLC7A7, TNC, GPD2, VSNL1, MAOB, RALB, RHOBTB1, LPCAT2, PLEKHS1, ITGAV, VKORC1L1, CHN1, SDC4, MYORG, P4HA2, CDH1, TMEM248, THBS2, SDC2, VDR, SH3BP5, PSMB9, SLC25A12, ITGA6, MCAM, TJP1, TRIB2

Column: pone.0074993.s010.xlsx-b_231-_RNA-seq_DOWN-Table_S8; pone.0074993.s010.xlsx-d_468-_RNA-seq_DOWN-Table_S8
Genes (587): TOP1, NCOR1, WDR43, TOM1L1, DENND11, RABGAP1L, MACF1, C6orf62, UBA1, TSC22D3, DYNC1LI2, MON2, GTF2I, TFPI, SLC24A1, ZNF138, P4HA1, TFF3, ARIH1, TTI2, ZNF33B, MAGED2, KDM2A, ARID4B, RABEP1, B3GNT2, NPAT, NABP1, RSBN1L, CD46, CHD8, FBXL20, NBPF10, PXN, PPP1CA, ATP13A1, H2BC21, ZNF678, RCC1, ELF3, APP, PDE5A, RPL37A, KDM6A, WWP1, PSPC1, HECTD4, UCHL5, COG3, GOLGB1, CLIP1, GPR160, ITSN2, ACBD5, MAPK6, ETS1, IFNAR1, ZNF224, CORO1B, ZMYND8, ZNF217, RNF216, HERC1, H1-0, QRICH1, MIPEP, YIPF1, UTRN, SLC49A4, ERMP1, EEF1G, GRN, INTS14, PPP1R1B, VCAN, ZBTB26, BCAM, TBC1D30, PIGQ, KANSL1, HUWE1, TMEM150A, SHOC2, ZNF121, HMGN2, USO1, KIF16B, LTA4H, GDPD1, NSDHL, RPS6KB1, TPM3, ZNF398, RAB14, TGFBR1, CD74, EPOP, KDM7A, ZFYVE9, BICRAL, PSMB5, NSF, TENT4A, DIABLO, ZNF652, ATP2B1, MDM4, SLC8A1, LRRC59, NSD1, PDIA3, KITLG, DKK1, AGR2, BTBD9, ZDHHC4, PTGES3, MGAT4A, GPCPD1, ZNF207, TRIB1, AAGAB, FAM107B, PRRC2A, CHCHD3, TPT1, DERL1, GEMIN5, RALGPS2, CEP290, PRRC2C, CREB3L4, CLTC, H4C14, VPS13C, CPT1A, NHSL3, RPN2, ANKRD28, SPATS2, NBEAL2, ZNF680, CCT8, LRRC8B, SENP5, POLL, EIF2AK3, GPR157, ATRX, TEN1, ATP8A1, NDUFB5, HIVEP1, PIP, MGAT5, THADA, TRRAP, ZNF160, SPEN, GSAP, VPS13A, MYO5B, FOXJ3, EPC1, STARD3, ICE2, ZNF141, CAMSAP3, SLC35A3, TSNAX, HNRNPA1, ABLIM1, SNX13, SKP1, TP53INP1, SPRY1, HS6ST3, EIF5B, ATP6AP2, ELOVL5, EPG5, CD163, ZNF808, RGMB, DLG1, DPP3, SCAF8, NAA10, CLCN7, MUCL1, LY75, ASPH, RNF19A, PGAP3, ARHGEF3, CDK9, TMSB4X, ARFGEF1, NDUFS1, RESF1, TXNDC9, RANBP2, BBIP1, CALCRL, NDC1, ENG, PPP1R12B, C9orf152, AKAP9, WDR26, PUM2, POLI, SIDT1, IL6ST, RCBTB1, LITAF, GAPDH, CYP4Z1, TTC14, TBC1D12, SETDB2, TSPAN1, PRIM2, ACSS1, RPS29, LRIG1, OSBPL9, TOP2B, POM121, NUP37, COG4, RAB27B, SEL1L, HSPH1, PUS7L, NADK2, DHX9, LENG8, SRRM2, PISD, XPO4, ZNF33A, ALMS1, TMEM62, HMGCS1, IRAK4, ZNF43, ITGB1, SLC25A13, ST7, HDLBP, HLTF, NUP155, TMEM87A, ZBTB41, ZNF407, VPS29, MED13, YY1AP1, SUSD1, FLNA, CASP7, PATJ, ZNF780B, OARD1, PSME4, PPP4R3A, WDFY3, SPDEF, VPS39, MX2, MAP3K5, VPS13B, HSPA9, MTMR12, PAPSS2, RNF13, AMMECR1, RB1, AKIRIN1, RHOC, TMC5, CAST, DNAJA4, HEATR5B, DUSP4, MSL2, EVL, HBA2, DOCK9, IFT22, CAPZA2, GGCT, FBXL5, EIF4G1, MORF4L2, MIOS, AKTIP, ERGIC2, ZNF85, MTERF2, NFE2L3, AHI1, SEC16A, EXOC6B, WTAP, RPL39, PNRC1, AP3D1, CBR4, BRD8, TNFRSF14, AKAP11, SCP2, ETNK2, TMEM107, DCAF1, DDI2, LMCD1, BTG1, ACTN1, XPO1, GRHL1, TNKS2, C11orf58, TEX9, NIBAN2, ITPRID2, NFE2L2, RASGRP3, UBE2K, ZFC3H1, SLC30A7, KEAP1, RUFY3, ZNF322, PNISR, RMI1, RAB11A, ATAD2B, HBB, CHD7, LIMK2, PPP1R10, TPP2, USP34, TCP11L2, RHBDD1, ZNF700, ALG8, DDX5, ABCG1, CORO1C, ACLY, ZNF107, SPG21, PRKACB, SF3A1, TMEM45B, DMXL2, SLF2, BLTP1, THOC2, RPLP0, VIRMA, AFF1, ANKRD36, YTHDC2, BGN, SEMA4B, SMC1A, CCDC80, ZNF117, SLC19A2, APPL2, CRISP3, SMNDC1, SPRED2, SNX27, RALGAPA2, TMEM243, SHQ1, ZNF443, QSER1, ZNF510, LCORL, CLK1, ADA2, LNPEP, CPSF6, FASN, SLC60A2, RNPEPL1, SPINT1, SON, VPS13D, HNRNPDL, ZNF800, AUTS2, MAP7D1, TUBA1B, USP3, USP54, SEC31A, GTPBP1, NCBP1, RANBP1, IER3, ABHD17C, HNRNPLL, SLC5A3, ZNF701, MLPH, SESN1, VMP1, H3C4, MYO1D, IQSEC1, MANBA, YME1L1, TBC1D8, INO80, DNAJC15, SLC44A4, EPHX1, AQR, TMEM59, PPM1H, ZNF445, GPR137B, SERPING1, XRCC5, DGKD, NIPBL, UBR1, DEGS1, IDE, SPG11, COA5, ACAP2, ASCC2, PPA2, PSAP, GALNT7, RAD54B, STAT2, ODR4, IMP3, ACOT7, RAD50, ST6GAL1, DUSP6, IVNS1ABP, RBBP7, TSHZ2, YIPF6, WSB1, RPL21, TMBIM1, INTS2, ALG6, ZDHHC24, CERS2, CEP83, HDAC7, GRB7, HSP90AB1, FASTKD2, TTC3, TMEM63A, PRDX3, CLOCK, SAT1, DHTKD1, ERBB2, RIOX2, WASHC4, VWA8, ZMYM2, ARHGAP32, SEC24A, COL6A3, MCCC2, SHLD2, SFMBT2, KMT2E, UBE3C, CLIC1, TOB1, SMARCC2, LANCL1, KMT5B, VPS50, PDS5B, MIEN1, STN1, HNRNPU, LIFR, OPA1, MED4, BRWD1, SPAG1, ZNF28, TNRC6B, HMGN1, ATP6V0A1, ULK1, PDE7A, WAC, BCAP31, TRIB2, ANAPC1, PIGN, SENP7, OSBPL8, CD164, RNF213, ALG2, ZNF432, MAPKAP1, BPTF, NKAPD1, SLC35F5, ARL4C, H4C15, CCNG1, FAR1, UGGT1, PTPA, SRCAP, TMEM131, OGDH, LRRC26, CKAP2, DOP1B, LDAH, PIBF1, ARHGAP15, SLTM, DCTN4, PCBP2, FRS2, NADSYN1, IGBP1, USP46, FNIP2, FOXA1, ENPP5, AZIN1, PLRG1, TM4SF18, ITM2B, ADGRG6, POC1B, ZNF675, EIF4A1, KIFAP3, BAG6, SPOPL, RPL23, PJA2, PPP6R2, SLC38A1, KRT18, SFXN4, ADNP, SEC23B, PCGF3, CDK12, RIF1, BACH1, ATP1A1, DICER1, STEAP4, UBR4, GFM1, RPL31, HID1, SMARCAD1, EEIG1, ATR, ITGAV, LUC7L3, MGA, PAPOLA, DHX32, MSI2

Column: pone.0074993.s010.xlsx-b_231-_RNA-seq_DOWN-Unnamed_4
Genes (22): TBC1D8, TSPAN1, DUSP4, SPRY1, RGMB, SAT1, HID1, RAB27B, SPDEF, ALG6, KIF16B, TCP11L2, TMC5, CCDC80, SCP2, AGR2, DLG1, TMEM45B, CD74, GPR137B, MYO1D, ARL4C

Column: pone.0074993.s010.xlsx-c_468-_RNA-seq_UP-Unnamed_4
Genes (68): KLHDC3, VGLL1, SLC39A7, MAN1A2, VTCN1, CAPN7, CASP6, SULF2, DENND2D, LTBP1, PRXL2A, SDC1, LIMK2, SLC24A3, SGMS2, MDK, ECI2, PNPLA8, TPM2, MLLT11, MPZL2, CDH1, NAPEPLD, SDHAF3, FLOT1, NNT, SORT1, FNBP1L, SMARCA1, CRABP2, DDAH2, MYORG, MYO6, TRIB2, RCOR3, FN1, TM4SF1, PRKACA, STOM, SVBP, ERCC5, PLAAT4, PLEKHS1, TSPAN33, CCNG2, TRIM22, SLC33A1, C7orf25, NRP1, SH3YL1, GTF2H5, LRRC8B, HERC3, NUCB2, BPNT1, RRAGD, ATP10D, NDRG2, PLRG1, TCEA3, LPP, EFEMP1, DHRS1, CD14, PDCD4, BLVRA, CP, GSTK1

Column: pone.0074993.s010.xlsx-d_468-_RNA-seq_DOWN-Unnamed_4
Genes (10): ETS1, DKK1, IER3, DUSP6, NFE2L3, AZIN1, ERBB2, TMEM45B, PPM1H, DGKD

Column: pone.0074993.nxml--Gene
Caption: following same trend of regulation, with 18 upregulated and 31 downregulated genes (Figure 3C, **Table 1**)  Deregulated genes in TNBC compared to HER2+ in MDA-MB-231 and MDA-MB-468 backgroundsCASP2CCDC69CDH1COBLL1CTSHFNBP1LKAL1KIAA1161LRIG1PQLC3PTGS1SCARA3SELENBP1TMEM87BTRIB2AGPAT5AGPAT9AHNAK2ALDH1A3CA9CTSBDPYSL2DUSP1EDN1EIF3EERRFI1EXOSC2GDF15GNA15GPRC5AIRAK3LOXNOGNOVNRKPAPPAPRSS23RGS2TMEM45BTNFRSF10DTNFRSF11BXK
Genes (40): DUSP1, CTSH, IRAK3, SELENBP1, MYORG, CASP2, AGPAT5, TMEM45B, EDN1, AHNAK2, CA9, CDH1, LRIG1, CCDC69, TNFRSF11B, EXOSC2, ANOS1, XK, RGS2, TNFRSF10D, PAPPA, LOX, PRSS23, NRK, GNA15, PTGS1, CTSB, TMEM87B, DPYSL2, COBLL1, EIF3E, ALDH1A3, GDF15, NOG, ERRFI1, SCARA3, TRIB2, SLC66A3, GPRC5A, FNBP1L

Column: pone.0074993.s008.xlsx-231-GEO_UP-Unnamed_2; pone.0074993.s009.xlsx-468-GEO_UP-Unnamed_2; pone.0074993.s006.xlsx-TNBC_vs_HER-2pos_Up-Unnamed_4
Caption: resulted in 4 up and 13 downregulated genes in TNBC vs. HER2+ (Figure 5B, **Table S6**)  Overlap of deregulated genes in TNBC vs. HER2+ in MDA-MB231 isogenic clones and two GEO datasets (GPL96 and GPL570). (XLSX)  Click here for additional data file
Genes (170): BEX3, SDC2, RTP4, HMGN4, SOSTDC1, MFGE8, CHI3L2, ROPN1B, BCL2A1, DSG2, MIA, IGF2BP2, ELF5, PTX3, MYBL1, RGCC, PMAIP1, CHPT1, FAM171A1, RAD51AP1, MYC, MSLN, SERPINE2, ACTG2, PLSCR1, KCNK5, WWTR1, CDC20, CEBPG, GPX7, MMP12, KANK1, SLC16A1, TMSB15B, TSPYL5, KLK10, S100B, FAM216A, COL2A1, SERPINB5, DPYSL2, BTG3, SPP1, PAM, IFRD1, TM4SF1, ART3, HPRT1, TTYH1, KLK7, IMPA2, KCTD14, ST6GALNAC5, S100A1, TMPRSS3, GPM6B, ACTR3B, CBR1, MSN, KIT, CSRP2, KLK5, MUC16, TUSC3, UCHL1, CAPN6, TFCP2L1, ZIC1, FXYD6, FOXC1, TUBB6, TRIM2, OGFRL1, IRAK1, PKP1, DOK5, SLC26A2, NRAS, UGT8, SGCE, SOX10, NDRG2, PSIP1, TASOR2, KRT23, COL9A3, VGLL1, RASGRP1, TP53BP2, RGS2, PUM3, PLEKHB1, ARHGEF9, SYNM, FOXM1, CHI3L1, BCL11A, KRT17, GABRP, MARCO, GSTP1, BAG2, TCF7L1, CHST2, CALB2, LDHB, PLS3, CDKN2A, PNMA8A, PLOD1, EN1, TRMT11, PCOLCE2, TRIM29, LYN, MMP7, TMEM158, FABP7, OPTN, KLHL7, SLC6A14, USP1, CBS, DSC2, SNX7, KRT5, PGBD5, DEK, IRS2, DSC3, TYMS, HACD1, VTCN1, S100A2, NPY1R, ID4, COCH, KLK6, SFRP1, FABP5, HERC5, PBK, FSCN1, NDC80, PFN2, CRYAB, SGCB, KRT14, FZD7, ANP32E, DSG3, PROM1, KIF18B, SCRG1, FGFR2, QPCT, KCTD9, ECHDC1, PELI1, PAPSS1, LBR, DRC9, SERPINA3, SLC39A14, KRT16, SLC43A3, ME2, KRT15, CRABP1, UBE2E3

Column: pone.0074993.s008.xlsx-231-GEO_DOWN-Unnamed_2; pone.0074993.s009.xlsx-468-GEO_DOWN-Unnamed_2; pone.0074993.s006.xlsx-TNBC_vs_HER-2pos_Down-Unnamed_4
Genes (233): MPHOSPH6, MGLL, CEACAM6, ALDH2, INPP4B, TSPAN13, CREB3L1, DUSP4, TMEM268, LASP1, PSMB3, FA2H, S100A7, GRB7, CRABP2, MAGED2, CEP15, NQO1, PCGF2, FGG, BLVRA, SPDEF, AKT1, CLGN, BLNK, SPATA20, DUSP5, TNC, GGCT, RAB17, TSPAN15, TSPAN1, VAV3, ARHGAP32, ERBB2, EMP2, ETFA, REEP1, MUC1, PSMD3, SHTN1, DNAJC1, MSL1, TFAP2B, CERS6, CPE, SEMA3C, DHRS2, CIB1, ALCAM, PLK2, ZDHHC11, CEACAM5, CRISP3, UCP2, IL13RA1, SCD, KRT8, TOB1, REEP5, RHOB, FAIM2, IQGAP2, AKR1B10, SLC44A4, ATP2A3, CES1, TBC1D9, UGT2B28, LRBA, PDLIM1, PIP, ACOX2, FHOD1, GSE1, LIMCH1, ACSF2, PLAAT4, SCGB2A2, ABHD11, TRIB3, TMC5, SLC2A10, CPD, LGALS8, CNTNAP2, TOM1L1, S100A8, SPRY4, TSC22D3, KMO, PLEKHF2, SDC1, WIPF2, PNMT, MYB, C1orf115, HSPB1, CANT1, GPD1L, ABCC3, TM7SF2, KRT18, EFHD1, MSMO1, CUEDC1, AGR2, ECI2, GPRC5C, FYCO1, HMGCS2, HOXB2, ZNF652, LRIG1, ALDH3B2, MLPH, GPRC5A, IER3, CYB561, PRR15L, NAT1, APOD, SCGB2A1, CRIP2, GALNT7, LRRC59, FOXA1, KRT7, SLC38A1, METRN, PRSS8, TFF1, GSTM3, DHCR24, GALNT6, CA12, GDF15, LLGL2, BIK, GSDMB, UQCRQ, RPL19, FAH, S100A9, CDK12, CYB5A, PHLDA2, FGFR4, XBP1, GALE, EEF1A2, ZNF91, QPRT, DCXR, MREG, SIDT1, CDR2L, SCGB1D2, WFS1, DEPTOR, ERBB3, AR, SCNN1A, FAM174B, ECM1, ATP2C2, SPTSSA, MED24, MAB21L4, ZNF217, NRIP1, DUSP10, MED1, SYT17, CAMK2N1, TNFSF10, LBP, GATA3, UGDH, S100P, WWP1, AZGP1, EPN3, HOXC10, TOX3, G6PD, SH3BP4, NPDC1, CADPS2, CDH1, PRODH, CATSPERB, INHBB, CRAT, RND1, DUSP6, ELAPOR1, FGB, DKK1, ENPP1, TSPAN8, CASC3, CLCA2, ITGB6, CALML5, LIMA1, S100A14, RBM47, STARD3, ZMYND8, SOX11, TRIL, SLC16A2, SLC12A2, TFF3, KRT19, ABCA12, FBP1, CRIP1, SPRED2, NHERF1, GALNT10, IGFBP2, PGAP3, KCNK1, MGAT4A, RET, ADIRF, SEC16A, MEST, ASPH, DNAJC12, FASN
